Paper: PMC10725532
Source: Rummagene, which extracts columns of genes from supplementary tables. Genes are given as human symbols even where the study used another organism, and not in the table's order.

Column: WJGS-15-2627.nxml--Unnamed_0
Caption: Endoscopic examination, performed on February **1**  Genetic testing and immunohistochemical dataCDKN2ANF1TP53APCCCND1FGF19MDM2SMAD4SMARCA4CREBBPEP300GATA3RPTORTMBsMicrosatellite analysisMMR-related mutationsImmunohistochemistryCRD2-40Ki67P40S-100SMACAM5.2CD56CgAP63SynCDH17CDX2CK19CK20CK7SATB2TTFVillinHer2MLH1MSH2MSH6PD-L1EBEREGFRVEGFCD15CD163CD4CD68CD8
Genes (33): NCAM1 MDM2 SMARCA4 CREBBP RPTOR VEGFA CDH17 CDKN2A RHOH CD163 PDPN EGFR MSH6 SMAD4 EP300 APC FUT4 GATA3 MSH2 CD68 FGF19 MLH1 KRT7 CCND1 CDX2 CD4 SATB2 CD274 NF1 KRT19 TP53 CD8A SMN1
